Paper: PMC8486774
Gene lists read by software from the paper's tables and supplementary files (Rummagene). Names were converted to human gene symbols, whatever the organism studied; row order is not kept.

Column: 41467_2021_26091_MOESM8_ESM.xlsx-Treg_Specifics-Supplementary_Table_4_Treg_gene_signatures_used_for_filtering_in_Figure_3
Caption: samples to identify gene signatures using three gene sets from the single-cell analysis: (1) 1**4**  Supplemental Data 4
Genes (32): CALM3 C12orf57 AHR CASP1 CD2 CAMK4 ATP6V0E2 AKIP1 CD5 CCR6 CCR4 CCR8 CD27 CD28 ACTB ASB2 BCL11B ACTA2 CAMK1 CCDC141 CARD16 CD7 BATF CD247 ARHGAP9 CACYBP BTG3 CD58 CD177 CBLB ARID5B AQP3

Column: 41467_2021_26091_MOESM8_ESM.xlsx-Treg_Specifics-Unnamed_1
Caption: samples to identify gene signatures using three gene sets from the single-cell analysis: (1) 1**4**  Supplemental Data 4
Genes (35): CHN1 COL9A2 CRADD DNPH1 CD79B F5 CTLA4 CKLF EZR CST7 CORO1B COX8A EPHX2 DOK2 CREM ENO1 ETS1 CD70 EPSTI1 CUL9 DUSP16 CXCR6 CDKN2A CTSC CRIP1 DUSP4 CPNE2 CXCR3 CLEC7A NIBAN1 CD96 CD82 ENTPD1 FANCL CISH

Column: 41467_2021_26091_MOESM8_ESM.xlsx-Treg_Specifics-Unnamed_2
Caption: samples to identify gene signatures using three gene sets from the single-cell analysis: (1) 1**4**  Supplemental Data 4
Genes (37): IKZF4 HAPLN3 ICA1 IL7R IPCEF1 LAIR2 HILPDA ITK HPGD IL2RA HLA-A GNG2 FOXP3 FKBP1A FBLN7 FLT3LG HACD1 GNG8 IL32 GBP5 ICOS GATA3 GAPDH IL1R2 FAS FYN FANK1 HNRNPLL ITM2A GBP2 GADD45A IL2RB HTATIP2 GALM IL21R IKZF2 GLRX

Column: 41467_2021_26091_MOESM8_ESM.xlsx-Treg_Specifics-Unnamed_3
Caption: samples to identify gene signatures using three gene sets from the single-cell analysis: (1) 1**4**  Supplemental Data 4
Genes (32): BEX3 NAB1 MAST4 LCK LAT OXNAD1 LEPROTL1 LIMA1 LAYN MAN1A2 NINJ2 PBX4 LMCD1 LGALS1 OLFM2 LTA LTB STN1 NEDD9 MPZL3 LPAR2 MRPS6 OPTN PBXIP1 NDFIP2 LEF1 MICAL2 NAMPT PCED1B MAGEH1 PARK7 MZB1

Column: 41467_2021_26091_MOESM8_ESM.xlsx-Treg_Specifics-Unnamed_4
Caption: samples to identify gene signatures using three gene sets from the single-cell analysis: (1) 1**4**  Supplemental Data 4
Genes (34): RSBN1 SELL PFN1 RPS27L PKIA PHTF2 RGS1 PTP4A3 PRKAR1B S100A11 CAVIN3 PHLDA1 RAC2 SELPLG RAB33A SDC4 PHACTR2 PMAIP1 SAMSN1 RORA PSMB8 PRF1 RCAN3 RTKN2 PTTG1 PRDM1 PKM S100A4 RHBDD2 PRKCH PPP1R18 RHOC PTPN22 PLP2

Column: 41467_2021_26091_MOESM8_ESM.xlsx-Treg_Specifics-Unnamed_5
Caption: samples to identify gene signatures using three gene sets from the single-cell analysis: (1) 1**4**  Supplemental Data 4
Genes (37): SRGN TNFRSF18 TIGIT SH2D1A TSPAN5 TNIK TNFRSF9 TBC1D8 THEM4 TNFRSF1B SIT1 SH2D2A SPOCK2 SLAMF1 TNFRSF13B SLFN5 SKAP1 SERPINE2 TNFRSF25 SMS TTN TNFRSF4 UGP2 WNT10A SYTL3 UXS1 SIRPG SGTB UTS2 STAT4 TIAM1 TRAF1 STAM TOX SUSD3 SGMS1 TBC1D4
